Paper: PMC3617005
Gene lists read by software from the paper's tables and supplementary files (Rummagene). Names were converted to human gene symbols, whatever the organism studied; row order is not kept.

Column: 1471-2407-13-95-S1.doc-0-Gene
Caption: detailed information regarding qPCR reactions and oligonucleotide primers sequences is included in Additional file **1**  Additional file 1Real Time PCR  Click here for file
Genes (17): COL1A1, FN1, VEGFA, COL6A1, ABCC5, SLC2A1, LUM, CDH1, PTGS2, PPP1R1B, ABCC3, ABCC1, SLC2A12, PDGFB, SUSD5, SNED1, HK2
